Gene lists read by software from the paper's tables and supplementary files (Rummagene). Names were converted to human gene symbols, whatever the organism studied; row order is not kept.

Genes (8): CDKN2A CREBBP RB1 NF2 PRKAR1A PTEN NF1 ATM
Column: clep-10-729.nxml--Gene
Caption: There are several known phacomatoses that predispose individuals to development of nervous system tumors (**Table 1**)  Genetic syndromes predisposing to nervous system tumorsNF1NF2NF2/SMARCB1/?TSC1/TSC2TP53/CHEK2PTCH1/PTCH2/SUFUAPC/hMLH1/hPMS2/hMSH2/hMSH6PTENCREBBPPMS2/PTENATMVHL/CCND1PRKAR1ACDKN2ARB1

Paper: PMC6016487
